Paper: PMC4839331
Gene lists read by software from the paper's tables and supplementary files (Rummagene). Names were converted to human gene symbols, whatever the organism studied; row order is not kept.

Column: koni-05-03-1066062.nxml--Antigen
Caption: CD3+CD4+ T cells. Blood samples were stained using the “panel 1” antibodies described in **Table 2**  List of antibodiesCD4CD3CD8Foxp3CD25CD127Ki67ICOSCD14CD19CD38HLA-DRBcl-2BDCA-1(CD1c)BDCA-2(CD303)BDCA-3(CD141)CD16CD56CD83CD80CD40
Genes (11): CD14, CD19, CD38, CD4, CD40, CD80, CD83, CD8A, ICOS, IL7R, NCAM1
